Source: Rummagene, which extracts columns of genes from supplementary tables. Genes are given as human symbols even where the study used another organism, and not in the table's order.

Genes (83): ALYREF, ARRB2, BAD, C1QBP, CALR, CCAR2, CCL18, CCL22, CCL25, CCL26, CCL28, CDC25C, CDK9, CLOCK, CSNK2A1, CXCL10, CXCL11, CXCL12, CXCL13, CXCL14, CXCL9, EEF1A1, EEF1A2, EIF4A1, GFAP, GJB3, GRB10, GTF2B, GTF2I, HDAC2, HM13, HNRNPD, HSPA1L, IGL, IRF3, ITCH, ITPR2, KIF3A, MAS1L, MATR3, MED8, MYLK2, NEDD4, NFKBIA, NSUN5, NUDT10, NXF1, PABPC1, PAWR, PI4KA, PICALM, PILRA, PRDM15, PRKDC, RAD50, RB1CC1, RCOR3, RPA1, RYR1, S100A7, SIN3A, SMARCA4, SMARCA5, SMARCC1, TAF1, TAF10, TAF13, TAF3, TAF4, TAF4B, TAF5, TAF6, TAF9B, TBP, TKT, TMOD1, TP53, TRAF6, TTC17, WDTC1, WRN, XRCC5, ZMAT3
Column: ppat.1005499.s003.xlsx-Sheet1-Unnamed_4
Caption: A full list of the protein-protein interactions assembled through literature searches is located in **S3 Table**  vQTLmap virulence protein-protein interaction library.The viral genes, protein, interaction partners, Entrez IDs, line of evidence and literature references are placed in separate columns.(XLSX)  Click here for additional data file

Paper: PMC4786273
